Source: Rummagene, which extracts columns of genes from supplementary tables. Genes are given as human symbols even where the study used another organism, and not in the table's order.

Genes (6): ANGPTL4 TNFRSF12A TPSAB1 CCL26 ADIPOR2 CIDEA
Column: 41598_2019_Article_45136.nxml--Gene_Symbol
Caption: increase in UCP1 protein expression in SC WAT of the cold treated leg (Table **3**)  Multiple Correlations Analysis of Change in Gene Expression with Change in SC WAT UCP1 protein of the Cold Treated LegPositive correlationTPSAB1CCL26Negative correlationANGPTL4TNFRSF12ACIDEAADIPOR2

Genes (133): PNPLA2 FABP1 NPY ANGPT2 IL13 CCN2 CCL8 TBX1 CEBPB ITGAM IL1B MMP3 TLR2 CSF2 PRKCA SLC27A1 FABP3 TUBB IL12B IL18 ELN SERPINE1 TPSAB1 PPARA CCL18 FFAR4 CD36 ANGPT1 NFE2L2 FGF2 DIO2 BAX FOXO1 FASN TIMP1 MPO EBF3 THBS1 ADRB1 LIPE UCP1 ADIPOQ UCP3 DGAT2 ACLY TEK PPARD SIGLEC8 HGF ANGPTL4 SREBF1 CD79A THBS2 FBXO31 LEP IRF4 GPIHBP1 FNDC5 TNF CCL26 METRNL COL5A1 SCD FABP4 COL6A1 PGF ADIPOR1 ADRB3 PPIB CCL5 MMP9 MMP14 TIE1 PRDM16 TNFRSF9 ACTB EPX ACACA LOX CCL1 CCL11 IGF1 VEGFC HIF1A LPL AGTR2 TBP PPARG RBP4 TIMP2 ABHD5 CIDEA VEGFA F3 CCL24 GHRL MMP2 MPZL2 IL15 TMEM26 HSPB7 MRC2 BCL2 CD163 PPARGC1A CD68 CEBPA UBC PPIA FABP2 TNFRSF12A TLR4 ANGPTL1 ANGPT4 SIRT1 DPP4 IL6 RETN CD3E CD86 SPARC HMOX1 PECAM1 TGFB1 UCP2 CCL2 IL10 ADIPOR2 CPA3 ADRB2 IL4 CXCL8 ITGAX
Column: 41598_2019_45136_MOESM2_ESM.xlsx-Sheet1-Gene_Symbol
Caption: RNA from SC WAT. The genes in the code set are described in Table **S1**  Table S1

Paper: PMC6572779
